Gene lists read by software from the paper's tables and supplementary files (Rummagene). Names were converted to human gene symbols, whatever the organism studied; row order is not kept.

Genes (136): ABCC3, ADM, AEBP1, AHNAK2, AKR1C3, ALDH1L1, ANXA1, AQP4, AQP9, ARSJ, BBOX1, C1QA, C1QB, C1S, C3, C5AR1, CA12, CCL2, CD14, CD163, CDKN1A, CDKN2A, CFI, CH25H, CHI3L1, CHI3L2, CHL1, CLEC5A, CLGN, CNGA3, COL11A1, COL1A2, COL3A1, COL6A3, COL9A3, CP, CSTA, CXCL14, CXCL2, CYP1B1, DCX, DIRAS3, DKK1, DLL3, DNM3, DPYD, EFEMP1, EFEMP2, EGFR, ELOVL2, EMP3, EPCIP, ERBB3, F13A1, FABP5, FABP7, FCER1G, FCGBP, FCGR2B, FGF13, GATM, GLIPR1, GPR17, HAMP, HEPH, HLA-DMA, HOPX, HP, HRH1, IER3, IGFBP2, IGFBP3, IGFBP6, IL10RA, ITGB2, KCNMB1, LGALS3, LTBP2, LTF, LUM, LY96, LYZ, MAFB, MAN1C1, MAOB, MEOX2, MMP7, MNDA, MOXD1, MS4A4A, NNMT, NR0B1, NR2E1, PDGFA, PDPN, PI3, PIPOX, PLA2G2A, PLA2G5, PLP2, PLTP, POSTN, PTGS2, PTX3, RAB33A, RBP1, RCAN2, RNASE2, RYR3, S100A13, S100A8, S100A9, SERPINA1, SERPINA3, SERPINE1, SERPING1, SH3GL2, SLA, SLC2A10, SLPI, SNAP91, SNX10, SPRY4, SRPX2, STAB1, SULF1, SUSD5, TAGLN, TIMP1, TNFAIP6, TOX3, TREM1, UBD, UGT8, VSIG4, ZNF804A
Column: mmc3.xls-Sheet1-Supplemental_Table_S3_List_of_136_genes_classification_signature_Related_to_STAR_Methods_and_Figure_S4
Caption: Table S3. List of 136 genes (classification signature), related to STAR Methods and Figure S4

Genes (15): ATRX, CDKN2C, EGFR, IDH1, KEL, KIF2B, NF1, PIK3CA, PIK3R1, PTEN, RB1, RPL5, SPTA1, STAG2, TP53
Column: mmc2.xls-Table_S2A-Supplemental_Table_S2_Driver_genes_identified_by_MutSigCV_and_DriverNet_as_well_as_the_list_of_42_selected_driver_genes_Related_to_STAR_Methods_and_Figure_S2
Caption: Table S2. Driver genes identified by MutSigCV (A) and DriverNet (B) as well as the list of 42 selected driver genes (C), related to STAR Methods and Figure S2

Genes (36): ANK2, ATRX, BRCA1, CHD9, COL6A3, CREBBP, DYNC1H1, EGFR, EP300, FGFR4, FLNB, FYN, ITGA2, LRP2, NCOA1, NCOA3, NCOR1, NCOR2, NF1, NUMA1, PCNT, PIK3CA, PIK3R1, PPARG, PTEN, PTK2B, PTPN11, RANBP2, RB1, SP1, SPTBN1, STAG2, TAF1, TP53, TRRAP, U2SURP
Column: mmc2.xls-Table_S2B-Supplemental_Table_S2_Driver_genes_identified_by_MutSigCV_and_DriverNet_as_well_as_the_list_of_42_selected_driver_genes_Related_to_STAR_Methods_and_Figure_S2
Caption: Table S2. Driver genes identified by MutSigCV (A) and DriverNet (B) as well as the list of 42 selected driver genes (C), related to STAR Methods and Figure S2

Genes (42): ANK2, ATRX, BRCA1, CDKN2C, CHD9, COL6A3, CREBBP, DYNC1H1, EGFR, EP300, FGFR4, FLNB, FYN, IDH1, ITGA2, KEL, KIF2B, LRP2, NCOA1, NCOA3, NCOR1, NCOR2, NF1, NUMA1, PCNT, PIK3CA, PIK3R1, PPARG, PTEN, PTK2B, PTPN11, RANBP2, RB1, RPL5, SP1, SPTA1, SPTBN1, STAG2, TAF1, TP53, TRRAP, U2SURP
Column: mmc2.xls-Table_S2C-Supplemental_Table_S2_Driver_genes_identified_by_MutSigCV_and_DriverNet_as_well_as_the_list_of_42_selected_driver_genes_Related_to_STAR_Methods_and_Figure_S2
Caption: Table S2. Driver genes identified by MutSigCV (A) and DriverNet (B) as well as the list of 42 selected driver genes (C), related to STAR Methods and Figure S2

Genes (36): AEBP1, AQP9, CCL2, CFI, CHL1, CLEC5A, CSTA, CXCL14, DKK1, DLL3, EFEMP2, ELOVL2, EMP3, FABP7, HP, HRH1, IGFBP3, LGALS3, LTBP2, MAOB, MMP7, MOXD1, NNMT, NR0B1, PDPN, PLP2, POSTN, PTX3, RAB33A, SLC2A10, SLPI, SNX10, SULF1, SUSD5, TNFAIP6, ZNF804A
Column: mmc6.xls-Sheet1-Supplemental_Table_S6_List_of_36_genes_in_GPS_Related_to_STAR_Methods_and_Figure_S11
Caption: Table S6. List of 36 genes in GPS, related to STAR Methods and Figure S11

Paper: PMC9589211
